Paper: PMC4286206
Source: Rummagene, which extracts columns of genes from supplementary tables. Genes are given as human symbols even where the study used another organism, and not in the table's order.

Column: pr501174p.nxml--gene_code
Caption: Proteins in Table **1**  Membrane Proteins Enriched by E-PHA Capture from Ovarian Carcinoma TissuesaA2MABCD1ACEADAM10AGR2ALCAMAOC3APCSAPMAPAPOA1APOEASAH1ASPNATP1A1BCAMBCAP31BGNBSGBST2C4BCD14CD163CD47CD59CD74CD9CDH13CDH1CFBCKAP4CLUCOL1A1CTNNB1CTSBCTSDDKK3EFEMP1EGFREMILINENGEPCAMEPHA3EPHX1ESYT2FBLN5FBN1GGT2GGT5GLUD1GPNMBGPRC5CHSPG2IGF2RITGB1ITGB2KNG1L1CAMLAMP1LMAN1LMAN2LRP1LRP2MAGT1MAOBMCAMMFAP2MFGE8MLECMMEMMP9MUC1MYOFNCSTNNOMO3NOTUMNT5EOLFM4OLFM3PAPPA2PCYOX1PGRMC1PIGRPLGPODXLPOSTNPRELPPROM1SEC22BSERPINA1SERPINF1SSR4STOMTHBS1THBS2THY1TIMP3TMED10TNFRSF11BTPP1VTN
Genes (100): A2M, ABCD1, ACE, ADAM10, AGR2, ALCAM, AOC3, APCS, APMAP, APOA1, APOE, ASAH1, ASPN, ATP1A1, BCAM, BCAP31, BGN, BSG, BST2, C4B, CD14, CD163, CD47, CD59, CD74, CD9, CDH1, CDH13, CFB, CKAP4, CLU, COL1A1, CTNNB1, CTSB, CTSD, DKK3, EFEMP1, EGFR, EMILIN1, ENG, EPCAM, EPHA3, EPHX1, ESYT2, FBLN5, FBN1, GGT5, GLUD1, GPNMB, GPRC5C, HSPG2, IGF2R, ITGB1, ITGB2, KNG1, L1CAM, LAMP1, LMAN1, LMAN2, LOC102724197, LRP1, LRP2, MAGT1, MAOB, MCAM, MFAP2, MFGE8, MLEC, MME, MMP9, MUC1, MYOF, NCSTN, NOMO3, NOTUM, NT5E, OLFM3, OLFM4, PAPPA2, PCYOX1, PGRMC1, PIGR, PLG, PODXL, POSTN, PRELP, PROM1, SEC22B, SERPINA1, SERPINF1, SSR4, STOM, THBS1, THBS2, THY1, TIMP3, TMED10, TNFRSF11B, TPP1, VTN

Column: pr501174p_si_002.xlsx-Sheet1-Protein
Caption: pr501174p_si_002.xlsx
Genes (97): A2M, ACE, ADAM10, AGR2, ALCAM, AOC3, APCS, APMAP, APOA1, APOE, ASAH1, ASPN, ATP1A1, BCAM, BCAP31, BSG, BST2, C4B, CD14, CD163, CD47, CD59, CD74, CD9, CDH1, CDH13, CFB, CKAP4, CLU, COL1A1, CTNNB1, CTSB, CTSD, DKK3, EFEMP1, EGFR, EMILIN1, ENG, EPCAM, EPHA3, EPHX1, ESYT2, FBLN5, FBN1, GGT5, GLUD1, GPNMB, GPRC5C, HSPG2, IGF2R, ITGB1, ITGB2, KNG1, L1CAM, LAMP1, LMAN1, LMAN2, LOC102724197, LRP1, LRP2, MAGT1, MAOB, MCAM, MFAP2, MFGE8, MLEC, MME, MMP9, MUC1, MYOF, NCSTN, NOMO3, NOTUM, NT5E, OLFM3, PAPPA2, PCYOX1, PGRMC1, PIGR, PLG, PODXL, POSTN, PRELP, PROM1, SEC22B, SERPINA1, SERPINF1, SSR4, STOM, THBS1, THBS2, THY1, TIMP3, TMED10, TNFRSF11B, TPP1, VTN

Column: pr501174p.pdf-4-A2M
Genes (32): ABCD1, ACE, ADAM10, AGR2, ALCAM, AOC3, APCS, APMAP, APOA1, APOE, ASAH1, ASPN, ATP1A1, BCAM, BCAP31, BGN, BSG, BST2, C4B, CD14, CD163, CD47, CD59, CD74, CD9, CDH1, CDH13, CFB, CKAP4, CLU, COL1A1, CTNNB1

Column: pr501174p.pdf-5-CTSB
Genes (35): CTSD, DKK3, EFEMP1, EGFR, EMILIN1, ENG, EPCAM, EPHA3, EPHX1, ESYT2, FBLN5, FBN1, GGT5, GLUD1, GPNMB, GPRC5C, HSPG2, IGF2R, ITGB1, ITGB2, KNG1, L1CAM, LAMP1, LMAN1, LMAN2, LOC102724197, LRP1, LRP2, MAGT1, MAOB, MCAM, MFAP2, MFGE8, MLEC, MME

Column: pr501174p.pdf-6-MMP9
Genes (30): MUC1, MYOF, NCSTN, NOMO3, NOTUM, NT5E, OLFM3, OLFM4, PAPPA2, PCYOX1, PGRMC1, PIGR, PLG, PODXL, POSTN, PRELP, PROM1, SEC22B, SERPINA1, SERPINF1, SSR4, STOM, THBS1, THBS2, THY1, TIMP3, TMED10, TNFRSF11B, TPP1, VTN
